Paper: PMC10031949 (part 3 of 3)
Source: Rummagene, which extracts columns of genes from supplementary tables. Genes are given as human symbols even where the study used another organism, and not in the table's order.

Column: 12864_2023_9230_MOESM8_ESM.xlsx-Supplementary_table_8-Supplementary_table_8
Caption: line derived from Eq. 1. The five best-fit parameter values shown in Supplementary Table **8**  Additional file 8: Supplementary data table 8. Correlation of gene expression response between NHP and Human
Genes (5): CDKN1A, DDB2, FDXR, GDF15, SLC4A11
